Paper: PMC10647146
Source: Rummagene, which extracts columns of genes from supplementary tables. Genes are given as human symbols even where the study used another organism, and not in the table's order.

Column: 40001_2023_1511_MOESM1_ESM.docx-0-Unnamed_1
Caption: We further mapped the intersection and determined 32**1**  Additional file 1: Table S1
Genes (32): AHR, APLP2, BAZ1B, BCAT1, BRD4, CDK6, DCAF7, DDX21, ERCC6L, FANCI, IGF2R, KIF20A, KIF2C, KNTC1, LIPA, MKI67, NCAPD2, NEU1, NOL10, POLR1B, PRPF40A, PSMF1, PUS7, RAVER1, SLC39A14, SMARCA5, SMARCC1, SMC2, STAG2, THBS1, TOP2A, WDHD1
